Gene lists read by software from the paper's tables and supplementary files (Rummagene). Names were converted to human gene symbols, whatever the organism studied; row order is not kept.

Genes (5): C2 C6 C5 C4A C3
Column: mmc1.pdf-8-Unnamed_0

Paper: PMC10928367
